Gene lists read by software from the paper's tables and supplementary files (Rummagene). Names were converted to human gene symbols, whatever the organism studied; row order is not kept.

Genes (6): BAG6, C6orf47, CLIC1, GPANK1, MSH5, PRB3
Column: polymers-17-00001.nxml-Table_1-ID; polymers-17-00001.nxml-Table_2-ID; polymers-17-00001.nxml-Table_3-ID

Paper: PMC11722681
